Paper: PMC7737297
Source: Rummagene, which extracts columns of genes from supplementary tables. Genes are given as human symbols even where the study used another organism, and not in the table's order.

Column: 13059_2020_2188_MOESM7_ESM.xlsx-a_10_highest-scoring_proteins-Gene_symbol
Caption: Sinha and colleagues already suggested extensive trans-effects of CNAs on mRNA and protein levels [1**7**]  Additional file 7: Table S6. Integration analysis of 66 tumor samples. (a) Information (i.e. reference linking them to PCa, consistency between observed and reported effect and number of tumor samples with CNAs) for the first 10 highest-scoring proteins (those with largest average absolute FCs across all tumor specimens). (b) Consistently up-regulated genes in the high-grade tumors: for each of these genes, there is a significant up-regulation of its FCs after network smoothing in the group G4/5 compared to the group G1 in all three layers (CNA, mRNA and protein). (c) Consistently down-regulated genes in the high-grade tumors: for each of these genes, there is a significant down-regulation of its FCs after network smoothing in the group G4/5 compared to the group G1 in all three layers (CNA, mRNA and protein). (d) Chromosome information for the gene members of Network Component 1. (e) Mapping from gene symbols to STRING identifiers
Genes (10): ACP3 AGR2 FABP5 KLK3 MDH2 MFAP4 RABL3 RPS2 SEPHS1 SNU13

Column: 13059_2020_2188_MOESM7_ESM.xlsx-b_Up-regulated_network_genes-Symbol
Genes (57): ACAD9 ACTL6A ARPC1B ARPC4-TTLL3 ARPC5 ARPC5L ATR BANF1 BUD13 BUD31 CBX1 CBX3 CFL1 CHST1 CLCN5 EMD FPGS GET4 GFER GRPEL2 GTF3C4 GTF3C5 H3C2 KANSL1 KPNA4 KPNA7 LAMTOR1 MCM7 MED27 MRGBP MRPL9 NDUFB4 NUP42 POLR2J PRKCZ RAB7A RAD17 RAD9A RO60 RUVBL1 SART1 SETDB1 SF3B2 SMG7 STAG3 SUN1 TGFBR1 TIMM10 TIMM10B TIMM8B UBE2T UBL4A VPS72 YOD1 YY1 ZMIZ2 ZNHIT1

Column: 13059_2020_2188_MOESM7_ESM.xlsx-c_Down-regulated_network_genes-Symbol
Genes (21): ACTG2 ADH5 AGXT ALDH1A3 ANXA3 CAB39L CYP1A1 DHCR24 DIS3 ELP3 ESD GAD2 GSTO1 GSTO2 HP IDH1 LIPA MGST1 MRPS31 PEBP4 SYNM

Column: 13059_2020_2188_MOESM7_ESM.xlsx-d_Network_Component_1-Gene_symbol
Genes (8): ACTL6A BANF1 EMD KANSL1 MRGBP RUVBL1 YY1 ZNHIT1

Column: 13059_2020_2188_MOESM6_ESM.xlsx-b_protein_data2-GeneName
Caption: 1: Supplementary Text and Fig. S5, Additional file 5: Table S4 and Additional file **6**  Additional file 6: Table S5. Proteomics data of 210 PCa samples with duplicates. (a) Sample information includes patient ID, clinical diagnosis, sample ID and batch design. (b) Protein matrix of log2 scaled intensity of 2371 proteins quantified in 210 PCa samples
Genes (2335): A1BG A2M AAMDC AARS1 AASS ABAT ABCC4 ABCD3 ABCE1 ABCF1 ABCF3 ABHD10 ABHD11 ABHD14B ABHD16A ABI1 ABI2 ABI3BP ABLIM1 ACAA1 ACAA2 ACAD8 ACAD9 ACADM ACADS ACADSB ACADVL ACAT1 ACAT2 ACBD3 ACE ACIN1 ACLY ACO1 ACO2 ACOT13 ACOT9 ACOX1 ACP1 ACP2 ACP3 ACSF3 ACSL1 ACSL3 ACSL5 ACSM3 ACSS1 ACTA1 ACTBL2 ACTG2 ACTL6A ACTN1 ACTN2 ACTN4 ACTR1A ACTR1B ACTR2 ACTR3 ACY1 ACYP1 ACYP2 ADAM10 ADAMTS1 ADAR ADD1 ADD3 ADH1B ADH5 ADIRF ADK ADSS2 AEBP1 AFM AGA AGFG2 AGL AGR2 AGR3 AGRN AGT AHCY AHNAK AHNAK2 AHSA1 AHSG AIFM1 AIMP1 AIMP2 AIP AK1 AK2 AK3 AK4 AKAP11 AKAP12 AKAP9 AKR1A1 AKR1B1 AKR1C3 AKR7A2 ALAD ALB ALCAM ALDH18A1 ALDH1A1 ALDH1A2 ALDH1A3 ALDH1B1 ALDH2 ALDH3A1 ALDH3A2 ALDH4A1 ALDH5A1 ALDH6A1 ALDH7A1 ALDH9A1 ALDOA ALDOC ALG13 ALOX15B ALYREF AMACR AMBP AMDHD2 AMPD2 ANK1 ANKFY1 ANP32A ANP32B ANPEP ANXA1 ANXA11 ANXA2 ANXA3 ANXA4 ANXA5 ANXA6 ANXA7 AOC3 AP1B1 AP1G1 AP1M1 AP1M2 AP2A1 AP2A2 AP2B1 AP2M1 AP3B1 AP3D1 APCS APEH APEX1 API5 APIP APMAP APOA1 APOA2 APOA4 APOB APOC1 APOC3 APOD APOE APP APPL1 APPL2 APRT ARCN1 ARF4 ARF6 ARFGAP3 ARFIP1 ARG2 ARHGAP1 ARHGAP18 ARHGAP35 ARHGDIA ARHGDIB ARHGEF19 ARHGEF5 ARHGEF6 ARID2 ARMC10 ARMCX3 ARPC1A ARPC1B ARPC2 ARPC3 ARPC4 ARPC5 ARPC5L ARRB1 ARSA ASAH1 ASAP2 ASPH ASPN ASRGL1 ASS1 ATG16L1 ATG3 ATIC ATOX1 ATP1A1 ATP1B1 ATP1B3 ATP1B4 ATP5F1A ATP5F1B ATP5F1C ATP5F1D ATP5ME ATP5MF ATP5MG ATP5MK ATP5PB ATP5PD ATP5PF ATP5PO ATP6AP1 ATP6AP2 ATP6V0D1 ATP6V0D2 ATP6V1A ATP6V1B2 ATP6V1C1 ATP6V1E1 ATP6V1G1 ATP6V1H ATPAF2 ATXN10 ATXN2L AUH AZGP1 AZU1 B2M B4GALT1 BACC1 BAG2 BAG3 BAG6 BAIAP2 BANF1 BASP1 BCAM BCAS1 BCAS2 BCAT2 BCCIP BCKDHA BCKDK BCL7C BCLAF1 BCS1L BDH1 BDH2 BGN BIN1 BKGD BLMH BLVRA BLVRB BPHL BPI BPIFB2 BPNT1 BRK1 BSG BTD BTF3 BTF3L4 BUB3 BZW1 BZW2 C19orf81 C1QA C1QB C1QBP C1QC C1S C1orf116 C2 C3 C4A C4B C4BPA C5 C7 C8A C8G C8orf82 C9 C9orf152 CA1 CA2 CA3 CAB39 CAB39L CACYBP CAD CALD1 CALM1 CALR CALU CAMK1 CAMK2D CAMKK2 CAND1 CANT1 CANX CAP1 CAP2 CAPG CAPN1 CAPN2 CAPN5 CAPNS1 CAPRIN1 CAPS CAPZA1 CAPZA2 CAPZB CARHSP1 CARMIL1 CARTPT CASK CASP12 CASQ1 CASQ2 CAST CAT CAV1 CAVIN1 CAVIN2 CAVIN3 CBFB CBR1 CBR4 CBX3 CBX5 CCAR1 CCAR2 CCDC124 CCDC47 CCDC6 CCNT1 CCT2 CCT3 CCT4 CCT5 CCT6A CCT6B CCT7 CCT8 CD177 CD2AP CD38 CD44 CD47 CD74 CDC37 CDC42 CDC5L CDH1 CDH13 CDK16 CDK5RAP3 CDV3 CENPV CES1 CFB CFD CFH CFI CFL1 CFL2 CGREF1 CHAMP1 CHCHD3 CHD4 CHD9 CHDH CHID1 CHMP1B CHMP2A CHMP2B CHMP4A CHMP4B CHUK CIRBP CISD1 CKAP4 CKAP5 CKB CKM CKMT1A CKMT2 CLEC3B CLIC1 CLIC4 CLINT1 CLIP1 CLIP2 CLPP CLTA CLTB CLTC CLU CLUH CLYBL CMA1 CMAS CMBL CMPK1 CNBP CNDP2 CNKSR3 CNN1 CNN3 CNOT10 CNOT12 CNOT3 CNP CNPY2 CNTN1 COA3 COASY COBLL1 COCH COG1 COIL COL12A1 COL14A1 COL15A1 COL18A1 COL1A1 COL1A2 COL28A1 COL2A1 COL4A1 COL4A2 COL5A2 COL6A1 COL6A2 COL6A3 COMMD4 COMMD8 COMT COPA COPB1 COPB2 COPE COPG1 COPS2 COPS4 COPS5 COPS7A COPS8 COPZ1 COQ6 CORO1A CORO1B CORO1C CORO2A COTL1 COX17 COX4I1 COX5A COX5B COX6A1 COX6B1 COX6C COX7A1 COX7A2 COX7A2L COXFA4 COXFA4L3 CP CPA3 CPA4 CPB1 CPE CPNE1 CPNE3 CPOX CPQ CPSF1 CPSF3 CPSF6 CPSF7 CPT1A CPT2 CRAT CREG1 CRIP1 CRIP2 CRK CRKL CRNKL1 CRYAB CRYL1 CRYM CRYZ CS CSDE1 CSE1L CSK CSNK2B CSRP1 CSRP2 CSRP3 CST3 CSTB CSTF2 CSTF3 CTBP1 CTBP2 CTNNA1 CTNNA2 CTNNB1 CTNNBL1 CTNND1 CTSA CTSB CTSD CTSG CTSH CTSS CTSZ CTTN CUL1 CUL3 CUTA CWC22 CYB5A CYB5R1 CYB5R2 CYB5R3 CYC1 CYCS CYP51A1 CYRIB CZIB DAG1 DAP3 DARS1 DARS2 DAZAP1 DBI DBNL DBT DCN DCTN1 DCTN2 DCTN3 DCXR DDAH1 DDAH2 DDB1 DDI2 DDOST DDRGK1 DDT DDX1 DDX17 DDX21 DDX23 DDX39B DDX3X DDX4 DDX46 DDX5 DDX6 DECR1 DECR2 DEK DENR DES DFFA DGLUCY DHRS4 DHRS7 DHRS7B DHX15 DHX9 DIABLO DIS3 DKC1 DLAT DLD DLG1 DLST DNAJA1 DNAJA2 DNAJB1 DNAJB11 DNAJC10 DNAJC19 DNAJC3 DNAJC8 DNASE2 DNM1L DNM2 DNMT1 DNPEP DNPH1 DNTTIP2 DOCK7 DOP1B DPP3 DPP4 DPP7 DPT DPYSL2 DPYSL3 DSG2 DSP DSTN DTYMK DUSP23 DUSP3 DUT DYNC1H1 DYNC1I2 DYNC1LI1 DYNC1LI2 DYNLRB1 DYNLT1 EBNA1BP2 ECH1 ECHDC2 ECHDC3 ECHS1 ECI1 ECI2 EDF1 EEA1 EEF1A2 EEF1B2 EEF1D EEF1E1 EEF1G EEF2 EEFSEC EFEMP1 EFHD2 EFTUD2 EGF EHD1 EHD2 EHD4 EHHADH EIF2A EIF2B3 EIF2S1 EIF2S3 EIF3A EIF3B EIF3D EIF3E EIF3F EIF3G EIF3H EIF3I EIF3J EIF3K EIF3L EIF4A1 EIF4A2 EIF4A3 EIF4B EIF4E EIF4G1 EIF4G2 EIF4H EIF5 EIF5B EIF6 ELAPOR1 ELAVL1 ELN ELOB ELOC EMILIN1 EML2 EML4 ENDOD1 ENO1 ENO3 ENOPH1 ENPP4 ENSA ENTPD5 ENY2 EPB41 EPB41L2 EPB41L3 EPDR1 EPHX1 EPHX2 EPPK1 EPRS1 EPS15 EPS15L1 EPS8L1 EPX ERAP1 ERAP2 ERGIC1 ERGIC3 ERLEC1 ERLIN2 ERP29 ERP44 ESD ESF1 ESYT1 ETF1 ETFA ETFB ETHE1 EWSR1 EXOC1 EXOC2 EXOSC7 EZR F10 F11R F12 F13A1 F2 F5 F9 FABP3 FABP4 FABP5 FAH FAHD1 FAM114A1 FAM120A FAM177A1 FAM184A FAM3B FARP1 FARSA FARSB FASN FAU FBL FBLN1 FBLN2 FBLN5 FBP1 FBP2 FBXL8 FBXW8 FCGBP FCSK FDXR FECH FERMT2 FGA FGB FGG FH FHL1 FHL2 FHL3 FIP1L1 FIS1 FKBP10 FKBP11 FKBP1A FKBP2 FKBP3 FKBP4 FKBP5 FLII FLNA FLNB FLNC FLOT1 FLOT2 FMNL2 FMOD FN1 FN3K FOLH1 FRMPD1 FRYL FSCN1 FSTL1 FTH1 FTL FUBP1 FUBP3 FUCA1 FUCA2 FUS G3BP1 G3BP2 G6PD GAA GABARAPL2 GALE GALK2 GALNT7 GANAB GAPDH GAR1 GART GATD3 GATM GBA1 GBF1 GC GCA GCDH GCLC GCN1 GCNT1 GDF15 GDI1 GDI2 GET3 GFM1 GFPT1 GFUS GGCT GGH GGPS1 GGT5 GIMAP4 GLB1 GLIPR2 GLO1 GLOD4 GLRX GLRX3 GLRX5 GLUD1 GLYATL1 GLYR1 GMDS GMPPA GMPPB GMPR GMPS GNA11 GNAI1 GNAI2 GNB1 GNB2 GNE GNG12 GNL2 GNMT GNPNAT1 GNS GOLGA2 GOLGA3 GOLGA4 GOLM1 GOLPH3 GORASP2 GOT1 GOT2 GPATCH8 GPD1L GPD2 GPI GPNMB GPR107 GPS1 GPX1 GPX3 GPX4 GRB2 GRHPR GRPEL1 GSN GSR GSS GSTK1 GSTM2 GSTM3 GSTO1 GSTP1 GSTT1 GTF2I GUCY1A1 GUSB GYG1 GYS1 H1-0 H1-1 H1-10 H1-5 H3-3A H4C1 HACL2 HADH HADHA HADHB HAGH HARS1 HBA1 HBB HBD HBG1 HBG2 HCFC1 HCLS1 HDDC2 HDGF HDGFL2 HDGFL3 HDHD2 HDHD3 HDLBP HEATR3 HEATR6 HEBP1 HEBP2 HEXA HEXB HGD HGS HIBADH HIBCH HID1 HINT1 HINT2 HK1 HLA-DRA HLA-DRB1 HMBS HMGA1 HMGB1 HMGB3 HMGCL HMGCS2 HNMT HNRNPA0 HNRNPA1 HNRNPA2B1 HNRNPA3 HNRNPAB HNRNPC HNRNPD HNRNPDL HNRNPF HNRNPH1 HNRNPH2 HNRNPH3 HNRNPK HNRNPL HNRNPM HNRNPR HNRNPU HNRNPUL2 HP HP1BP3 HPCAL1 HPGD HPR HPX HRG HS1BP3 HS2ST1 HSD17B10 HSD17B11 HSD17B12 HSD17B4 HSD17B8 HSDL2 HSF1 HSP90AA1 HSP90AB1 HSP90B1 HSPA12A HSPA13 HSPA1L HSPA2 HSPA4 HSPA5 HSPA8 HSPA9 HSPB1 HSPB2 HSPB6 HSPB7 HSPB8 HSPD1 HSPE1 HSPG2 HTRA2 HUWE1 HYCC1 HYOU1 IAH1 IARS1 IARS2 ICA1 IDH1 IDH2 IDH3A IDH3B IDH3G IDI1 IDUA IFT27 IGFBP7 IKBIP ILF2 ILF3 ILK IMMT IMPA1 IMPDH1 IMPDH2 INTS1 IPO5 IQGAP1 IQGAP2 IRGQ ISCU ISG15 ISOC1 ISOC2 ISY1 ISYNA1 ITGA1 ITGA3 ITGA5 ITGA6 ITGA7 ITGA8 ITGB1 ITGB4 ITIH1 ITIH2 ITIH4 ITM2B ITPA IVD JUP KANK2 KARS1 KCTD12 KGD4 KHDRBS1 KHDRBS3 KHSRP KIAA1210 KIAA1217 KIF23 KIF27 KIF2A KIF3B KIF5B KIF5C KIF7 KIFBP KLC1 KLC2 KLHL41 KLK11 KLK2 KLK3 KNG1 KPNB1 KRT1 KRT10 KRT13 KRT14 KRT15 KRT17 KRT18 KRT19 KRT2 KRT4 KRT5 KRT7 KRT73 KRT77 KRT78 KRT8 KRT80 KRT85 KRT9 KTN1 LAMA2 LAMA4 LAMA5 LAMB1 LAMB2 LAMB4 LAMC1 LAMP1 LAMP2 LAMTOR1 LAMTOR2 LAMTOR3 LANCL1 LAP3 LARP1 LARS1 LASP1 LBP LBR LCN2 LCP1 LDB3 LDHA LDHB LDHD LGALS1 LGALS3 LGALS3BP LGALSL LGMN LIFR LIMA1 LIMS1 LIMS2 LIPA LMAN1 LMCD1 LMNA LMNB1 LMNB2 LMOD1 LONP1 LPCAT2 LPP LRBA LRG1 LRP1 LRPPRC LRRC47 LRRC59 LRWD1 LSM2 LSM3 LSM6 LSS LTA4H LTBP1 LTF LUC7L LUC7L3 LUM LXN LYPLA1 LYPLAL1 LYZ MACROH2A1 MACROH2A2 MAEA MAGED2 MAL2 MAN2B1 MANF MAOA MAOB MAP1B MAP1S MAP2 MAP2K2 MAP4 MAP7 MAPK1 MAPK3 MAPRE1 MARCKS MARCKSL1 MAT2A MAT2B MATN2 MATR3 MB MCAM MCCC1 MCCC2 MCEE MCFD2 MCM3 MCM4 MCTP1 MCTS1 MDC1 MDH1 MDH2 ME2 MECR MELTF MESD METTL13 MFAP4 MFGE8 MGP MGST2 MGST3 MIA3 MICAL3 MIEN1 MIF MIPEP MLEC MLPH MMAB MME MMP7 MMP9 MMUT MNDA MOCS2 MORC3 MOV10 MOXD1 MPDZ MPI MPO MPST MRE11 MRI1 MRPL11 MRPL12 MRPL13 MRPL17 MRPL18 MRPL23 MRPL37 MRPL4 MRPL46 MRPL48 MRPL49 MRPL50 MRPS2 MRPS22 MRPS23 MRPS35 MSH2 MSN MT-CO2 MTAP MTCH2 MTCL2 MTDH MTHFD1 MTHFD2 MTPAP MTPN MUC2 MVP MX1 MYADM MYBBP1A MYBPC1 MYCBP MYCBP2 MYDGF MYEF2 MYH10 MYH11 MYH14 MYH3 MYH7 MYH9 MYL1 MYL11 MYL2 MYL3 MYL4 MYL6 MYL6B MYL9 MYLK MYO1B MYO1C MYO1D MYO5B MYO6 MYO9B MYOF MYOM1 MYOT MYOZ1 MYOZ2 NAA38 NAAA NACA2 NADK2 NAE1 NAGK NAGLU NAMPT NANS NAP1L1 NAP1L4 NAPA NAPG NAPRT NARS1 NARS2 NASP NAT1 NAT10 NAXE NCALD NCDN NCKAP1 NCSTN NDE1 NDRG1 NDRG2 NDRG3 NDUFA10 NDUFA11 NDUFA12 NDUFA13 NDUFA2 NDUFA5 NDUFA6 NDUFA7 NDUFA8 NDUFA9 NDUFAF2 NDUFB1 NDUFB10 NDUFB3 NDUFB4 NDUFS1 NDUFS2 NDUFS3 NDUFS4 NDUFS5 NDUFS6 NDUFS8 NDUFV1 NDUFV2 NEBL NEDD4L NEDD8 NEFH NEFM NEK6 NEK9 NEO1 NES NEXN NF1 NFS1 NFU1 NHERF1 NHLRC2 NHP2 NIBAN1 NIBAN2 NID1 NID2 NIF3L1 NIPSNAP1 NIPSNAP2 NIPSNAP3A NIT2 NLRX1 NME2 NME3 NNMT NOL3 NOL6 NOLC1 NONO NOP10 NOP2 NOP56 NOP58 NPEPL1 NPEPPS NPL NPM1 NPNT NPY NR3C1 NRP1 NSF NSFL1C NT5C2 NT5E NTPCR NUBP2 NUCB1 NUCB2 NUCLEOLIN NUDC NUDCD1 NUDT21 NUDT4 NUDT8 NUMA1 NUP107 NUP214 NUP54 NUP62 NUP93 NUTF2 NXF1 NXN OAT OCIAD1 OCIAD2 ODAD4 OFD1 OGDH OGN OLA1 OLFM4 OLFML1 OLFML3 OPA1 OPLAH ORM1 ORM2 OSBP OSBPL2 OSTF1 OTUB1 OTUD6B OXCT1 OXR1 OXSR1 P3H1 P4HB PA2G4 PABPC1 PABPC4 PABPN1 PACSIN2 PADI1 PAFAH1B1 PAFAH1B2 PAFAH1B3 PAICS PAIP1 PAK2 PALLD PALM PALM2AKAP2 PANK2 PAPSS1 PARD3 PARK7 PARN PARP1 PARVA PATJ PATL1 PBDC1 PC PCBD1 PCBP1 PCBP2 PCCA PCCB PCK2 PCMT1 PCMTD1 PCNA PCOLCE PCP4 PCYOX1 PCYT2 PDAP1 PDCD10 PDCD4 PDCD5 PDCD6 PDCD6IP PDE12 PDE5A PDGFRB PDHA1 PDHB PDHX PDIA3 PDIA4 PDIA5 PDIA6 PDLIM1 PDLIM3 PDLIM4 PDLIM5 PDLIM7 PDSS2 PDXDC1 PDXK PEA15 PEBP1 PEBP4 PEPD PFDN2 PFDN5 PFDN6 PFKL PFKM PFKP PFN1 PFN2 PGAM1 PGAM2 PGAM5 PGC PGD PGK1 PGLS PGM1 PGM2 PGM3 PGM5 PGRMC1 PHB1 PHB2 PHC2 PHGDH PHKB PI15 PICK1 PIGO PIGR PIN1 PIN4 PIP PITHD1 PITPNA PITRM1 PKLR PKM PKP1 PKP2 PKP3 PLA2G2A PLA2G7 PLAA PLAT PLCB4 PLCL2 PLD3 PLEC PLEKHA5 PLG PLIN3 PLIN4 PLRG1 PLS3 PLTP PM20D2 PML PMM2 PMPCB PMS2 PMVK PNN PNP PNPT1 PODN POLR1C POLR2I PON1 POSTN POTEF PPA1 PPA2 PPCS PPIA PPIB PPID PPIF PPIH PPIL1 PPL PPM1G PPME1 PPP1CA PPP1CB PPP1R12A PPP1R12B PPP1R1B PPP1R7 PPP1R9A PPP2R1A PPP2R2A PPP3CA PPP3R1 PPP4R1 PPT1 PQBP1 PRCP PRDX1 PRDX2 PRDX3 PRDX4 PRDX5 PRDX6 PRELP PRKACA PRKACB PRKAR1A PRKAR2A PRKAR2B PRKCD PRKCG PRKCSH PRKDC PRKG1 PRMT1 PRMT5 PRPF19 PRPF38A PRPF40A PRPF6 PRPF8 PRPH PRRC1 PRRC2C PRSS8 PRTN3 PRXL2A PSAP PSAT1 PSCA PSIP1 PSMA1 PSMA2 PSMA3 PSMA4 PSMA5 PSMA6 PSMA7 PSMB1 PSMB2 PSMB3 PSMB4 PSMB5 PSMB6 PSMB8 PSMB9 PSMC1 PSMC2 PSMC3 PSMC4 PSMC5 PSMC6 PSMD1 PSMD11 PSMD12 PSMD13 PSMD14 PSMD2 PSMD3 PSMD4 PSMD5 PSMD6 PSMD7 PSMD8 PSME1 PSME2 PSME3 PSME4 PSMG3 PSPC1 PSPH PTBP1 PTBP2 PTGDS PTGES2 PTGES3 PTGR1 PTGR2 PTK2B PTMS PTPA PTPN11 PTPRK PTRHD1 PUF60 PURA PURB PXDN PYCARD PYCR1 PYCR3 PYGB PYGL PYGM PZP QDPR QPCT RAB10 RAB11B RAB13 RAB14 RAB18 RAB1B RAB21 RAB23 RAB25 RAB27A RAB27B RAB2A RAB3B RAB4A RAB5A RAB5B RAB5C RAB6A RAB7A RABL3 RACK1 RAD23A RAD23B RAD50 RALGPS2 RALY RAN RANBP1 RANBP3 RANGAP1 RAP1GAP RARS1 RBBP4 RBBP7 RBM10 RBM12B RBM14 RBM17 RBM25 RBM3 RBM39 RBM4 RBM8A RBMX RBP4 RBPMS RCC1 RCC2 RCN1 RCN2 RCN3 RDH11 RECQL REEP5 REEP6 REXO2 RGL2 RHEB RIC8B RIDA RMDN1 RNASE4 RNASET2 RNF213 RNH1 RNMT RNPEP RNPS1 RO60 RPA1 RPA3 RPL10A RPL11 RPL12 RPL13 RPL14 RPL15 RPL17 RPL18 RPL18A RPL19 RPL21 RPL22 RPL23A RPL24 RPL27 RPL27A RPL31 RPL34 RPL35 RPL36 RPL38 RPL4 RPL5 RPL6 RPL7 RPL7A RPL8 RPL9 RPLP0 RPLP1 RPLP2 RPN1 RPN2 RPP25 RPRD1B RPS10 RPS11 RPS12 RPS13 RPS14 RPS15 RPS15A RPS16 RPS17 RPS18 RPS19 RPS2 RPS20 RPS21 RPS23 RPS24 RPS25 RPS27 RPS27L RPS28 RPS29 RPS3 RPS3A RPS4X RPS6 RPS6KA3 RPS6KA4 RPS6KB1 RPS7 RPS8 RPS9 RPSA RPUSD3 RRAS RRBP1 RRP15 RSBN1 RSU1 RTCA RTCB RTN1 RTN4 RTRAF RUVBL1 RUVBL2 RWDD1 S100A1 S100A10 S100A11 S100A12 S100A13 S100A4 S100A6 S100A8 S100A9 S100B SAA4 SAE1 SAFB SAFB2 SAMHD1 SAMM50 SAP18 SAP30BP SAR1A SARDH SARNP SART3 SBDS SBNO1 SCARB2 SCCPDH SCFD1 SCGN SCIN SCLY SCP2 SCPEP1 SCRIB SCRN1 SDCBP SDHA SDHB SDHD SDR39U1 SEC13 SEC14L2 SEC16A SEC22B SEC23B SEC23IP SEC24B SEC24C SEC31A SEL1L SELENBP1 SELENOH SELENOM SEMA3C SEMG1 SEMG2 SEPHS1 SERPINA1 SERPINA11 SERPINA3 SERPINA4 SERPINA7 SERPINB1 SERPINB3 SERPINB4 SERPINB5 SERPINB6 SERPINC1 SERPIND1 SERPINF1 SERPINF2 SERPING1 SERPINH1 SERPINI1 SET SF1 SF3A1 SF3A3 SF3B1 SF3B2 SF3B3 SF3B4 SF3B6 SFN SFPQ SFXN1 SFXN2 SFXN3 SGSH SH3BGRL SH3BGRL2 SH3BGRL3 SH3GL1 SH3GLB1 SH3GLB2 SH3KBP1 SHARPIN SHMT2 SHTN1 SIAE SIDT2 SKIC8 SKP1 SLC12A2 SLC12A9 SLC25A1 SLC25A10 SLC25A11 SLC25A12 SLC25A13 SLC25A24 SLC25A3 SLC25A4 SLC25A5 SLC25A6 SLC39A10 SLC4A1 SLC4A4 SLIRP SLK SLMAP SMAD4 SMARCB1 SMARCD1 SMC1A SMC3 SMPDL3A SMS SMTN SMYD3 SNCA SNCG SND1 SNF8 SNRNP200 SNRNP70 SNRPA SNRPA1 SNRPC SNRPD1 SNRPD2 SNRPD3 SNRPE SNTB1 SNTB2 SNU13 SNX1 SNX12 SNX2 SNX3 SNX5 SNX6 SOD2 SOD3 SORBS1 SORBS2 SORBS3 SORD SPARC SPCS2 SPCS3 SPEN SPINT1 SPOCK1 SPON1 SPON2 SPR SPTA1 SPTAN1 SPTB SPTBN1 SPTBN2 SQOR SQSTM1 SRI SRL SRM SRP14 SRP54 SRP72 SRP9 SRPRB SRRM1 SRRM2 SRRT SRSF1 SRSF10 SRSF11 SRSF3 SRSF5 SRSF6 SRSF7 SRSF9 SSB SSBP1 SSC5D SSH3 SSR1 SSR4 ST6GAL1 STAG1 STARD10 STAT1 STAT3 STAT6 STEAP4 STIP1 STK3 STK39 STMN1 STOM STOML2 STRAP STRBP STXBP2 STXBP3 SUB1 SUCLA2 SUCLG1 SUCLG2 SUGP2 SUGT1 SUMF2 SUMO1 SUOX SUPT16H SUPV3L1 SURF1 SURF6 SVIL SYAP1 SYNCRIP SYNE1 SYNE2 SYNGR2 SYNJ2BP SYNM SYNPO2 SYTL1 SYTL4 TACC1 TACSTD2 TAF15 TAGLN TAGLN2 TALDO1 TARDBP TARS1 TAX1BP3 TBCA TBK1 TBL1XR1 TBL2 TCAP TCEA1 TCOF1 TCP1 TELO2 TES TF TFAM TFG TGFB1I1 TGFBI TGM2 TGM4 THBS1 THNSL1 THOC1 THRAP3 THUMPD1 THY1 THYN1 TIMCC TIMM10B TIMM13 TIMM44 TIMM8A TIMM9 TIMP1 TINAGL1 TJP1 TKFC TKT TLN1 TM7SF2 TM9SF3 TMED10 TMED7 TMED9 TMEM126A TMEM14C TMEM205 TMEM263 TMEM33 TMEM63A TMF1 TMOD1 TMOD3 TMPRSS2 TMSB4X TMT1A TNC TNNC1 TNNI1 TNNT1 TNPO1 TNS1 TNXB TOLLIP TOM1 TOM1L1 TOMM22 TOMM40 TOMM70 TOP2B TOR1AIP1 TPD52 TPD52L1 TPD52L2 TPI1 TPM1 TPM2 TPM3 TPM4 TPP1 TPPP3 TPR TPT1 TRA2A TRA2B TRAP1 TRAPPC4 TRIM25 TRIM28 TRIM29 TRIM32 TRIM72 TRIP6 TRMT10C TRMT2A TRNT1 TSC2 TSFM TSLIG3B TSPAN14 TSR1 TST TSTD1 TTC1 TTC38 TTC39A TTC7B TTLL12 TTN TTR TUBA4A TUBB TUBB2A TUBB2B TUBB3 TUBB4A TUBB4B TUBB6 TUFM TWF1 TWF2 TXN TXN2 TXNDC12 TXNDC16 TXNDC17 TXNDC5 TXNL1 TXNRD1 TXNRD2 TYMP U2AF2 U2SURP UACA UAP1 UBA1 UBA3 UBA6 UBAP2L UBE2I UBE2L3 UBE2L6 UBE2N UBLCP1 UBQLN1 UBR5 UCHL1 UCHL5 UFC1 UFD1 UFL1 UFM1 UGDH UGGT1 UGP2 UNC45A UNK UPF1 UQCC2 UQCR10 UQCR11 UQCRB UQCRC1 UQCRC2 UQCRFS1 UQCRH USO1 USP10 USP14 USP19 USP5 USP54 USP7 UTP20 UTRN VAPA VAPB VARS1 VASP VAT1 VCAN VCL VCP VCPIP1 VDAC1 VDAC2 VDAC3 VIM VIP VPS26A VPS29 VPS33B VPS35 VPS45 VPS4A VPS4B VPS53 VTA1 VTI1B VTN VWA1 VWA8 VWF WARS1 WARS2 WASF2 WBP11 WDFY3 WDR1 WDR19 WDR3 WDR48 WDR81 WNT2B WRNIP1 XPNPEP1 XPO1 XRCC5 XRCC6 YARS1 YBX1 YBX3 YKT6 YWHAB YWHAE YWHAG YWHAH YWHAQ YWHAZ ZC3H7A ZC3HAV1 ZC3HC1 ZG16B ZNF148 ZNF185 ZNF30 ZNF638 ZRANB2 ZYX
